Paper: PMC9616954
Gene lists read by software from the paper's tables and supplementary files (Rummagene). Names were converted to human gene symbols, whatever the organism studied; row order is not kept.

Column: 41419_2022_5349_MOESM2_ESM.xlsx-S2-Supplementary_Table_S2_Differential_Gene_in_Expression_in_DOX-treated_MCF-7-_40p53_vs_DOX-treated_MCF-7-LeGO
Caption: were performed and the genes that were differentially expressed, please refer to Supplementary Tables **S2**  Supplementary Table S2
Genes (75): HCFC1R1 RRM1 CYP2R1 H3C8 CD99 RAB3IL1 ZNF681 THOC6 BICDL2 ZNG1B PBXIP1 CHAC1 DCUN1D3 IFITM1 ANPEP ATMIN NDC80 KLK4 MELK CRISP2 ATP5MC2 HNRNPL CHAF1A ANXA2R GZMB SYNPO AP3S2 KLK7 FANCG PGCKA1 MAZ NDUFA9 PRRT2 COMT SEC61A2 ACAP2 PIWIL4 STUM FARSA KIF24 SCARA3 DGCR6 ITSN2 ARPIN-AP3S2 UHRF1 VAT1 SRCIN1 ZNF268 ALOXE3 SYNGR1 ANHX TACC3 TRAF6 BBS12 SLIT1 CPNE1 PSME3 SERPINA5 GCN1 FRMPD1 CEP250 AQP3 VHL CNOT12 EIF4A1 LRG1 FBXW4 CEP72 TRIP13 SORBS2 POLR2I NAALADL1 CTU2 PTPN6 ERN2

Column: 41419_2022_5349_MOESM4_ESM.xlsx-S4-Supplementary_Table_S4_Differential_Gene_in_Expression_in_DOX-treated_MCF-7-shp53α_vs_DOX-treated_MCF-7-shNT
Caption: in 97 DEGs (1.3%, 97/7390), compared to DOX-treated shNT cells (Fig. 7B, Supplementary Table **S4**)  Supplementary Table S4
Genes (75): LRG1 SYCE2 GNE GOLGA8B TMEM184A PICK1 ZSCAN25 ECI2 CFAP45 CPNE1 KLK15 BAALC FARSA LSM3 TNS4 GMNN MTG2 PRSS50 EIF4A1 KRT1 ACOT9 SPMAP2 TRIP13 SESN2 ZNF233 EEF1E1 MAP3K15 POLR1C VHL HEATR6 DOCK8 ITSN2 ACER2 PGLYRP4 TC2N CATSPERQ HNRNPL PTPN4 UNC13B TUBB2A RANBP1 MAP4K3 DGCR6 CTBP1 TRMT2A PDK3 PRODH RNF130 FAM219B PLIN2 ASIC2 FCGR1A CPTP SERPINB9 CD68 SSX4 RIOX1 ZNF681 NDC80 ALOXE3 PWWP3B PBXIP1 RMDN3 DOK3 PTPN14 ZNF16 SHISA5 ERN2 LGR6 LPGAT1 RABIF MXRA7 MELK F13B PDLIM7

Column: 41419_2022_5349_MOESM7_ESM.xlsx-S9-Supplementary_Table_S9_STRING_Interaction_Data_for_DEGs_in_MCF-7_sublines_and_p53_interactors_Fig_8E
Caption: based on STRING data of high confidence (overall interaction score >0.9; see Supplementary Table **S9**)  Supplementary Table S9
Genes (67): BRCA2 HNRNPL CHEK2 MELK APEX1 MYH11 PSMD2 KIF24 KTN1 CHAF1A MLST8 RPL36 CEP72 PARP1 CDK7 CCP110 LRG1 OTUD7B SEC24C ATP5F1B CEP250 TOP2A NTHL1 MAPK1 CDT1 CHEK1 ATR DDB1 FSTL3 RBM5 HNRNPU FBXW4 RRM1 HIP1R RAD51 NCAPG PSMB4 PDXK NDC80 ESPL1 MDM2 LIG4 THOC6 RPL9 PSMA1 MUTYH GEMIN8 BRCA1 SEC24A ATM HDDC3 PRC1 GBP5 POLR2I PAFAH1B1 CPNE1 EIF4A1 RPLP2 POLR2L DCTPP1 MSH2 NDUFA9 PSME3 DCUN1D3 GNAI2 CAPNS1 HEXB

Column: 41419_2022_5349_MOESM7_ESM.xlsx-S9-Unnamed_1
Caption: based on STRING data of high confidence (overall interaction score >0.9; see Supplementary Table **S9**)  Supplementary Table S9
Genes (71): MUTYH OGG1 FANCG UQCR11 TRAF6 POLR2I KIF24 PRC1 SEC61A2 RAD52 TTBK2 NDC80 LDB1 CEP250 TOP2B CEP72 TPR XPC DDB1 PTPN6 SUN1 PSMB4 POLR2L TACC3 VAT1 MSH2 PRRT2 LPAR5 SEC24C BRCA2 HNRNPU SNRNP70 NCAPG KTN1 ATR RAD51 PARP1 TOP2A SENP3 RPS6KB1 NTHL1 CNOT12 UHRF1 ITSN2 TPM2 BRCA1 FBXW4 VHL STC2 PSME3 RPL36 PDXK RBM5 RRM1 RGSL1 ATP5MC2 LIG4 MAPK1 SYNGR1 TGFA RPL9 MDM2 CHEK2 CDK7 PAFAH1B1 PPP1CC TRIM5 RPLP2 PSMD2 CHEK1 TRIP13

Column: 41419_2022_5349_MOESM6_ESM.xlsx-S6-Supplementary_Table_S6_Differential_Gene_in_Expression_in_DOX-treated_ZR75-1-p53α_vs_DOX-treated_ZR75-1-shNT
Caption: were performed and the genes that were differentially expressed, please refer to Supplementary Tables S2–**S6**  Supplementary Table S6
Genes (101): WWOX POLR2I SYNPO ZNF16 ATG4B OR2L2 PTPN4 ATP2B3 FARSA CNTLN LRG1 ANKRD18B MAZ GLIPR2 NDUFA9 CNTD1 ANPEP PNMA2 F13B VHL CYP3A7-CYP3A51P UHRF1 DPYSL2 CNOT12 THOC6 SCARA3 ELMO2 CDKN2A CYP11A1 DIRAS1 AGTRAP FSD1 IFI35 PGM2L1 PAICS DRAXIN PRSS50 PTPN5 DGCR6 PTPRM CD99 FANCG PPM1K ING5 SRCIN1 BAIAP3 DMTN BCL2L13 RBM24 BBS12 UBE2Z DCAF11 DOCK8 C5orf34 POLD4 PTOV1 ATR PADI6 TMBIM6 PRRT2 EIF4A1 MELK NRL CHAF1A BICDL2 ZNG1B SYCE2 SOS2 ALOXE3 CPNE1 BECN1 DICER1 KIF24 CHAC1 CD44 CD68 ITSN2 PSME3 STIL MTMR10 PRODH PNMT BAALC HNRNPL NDC80 FAM110D PLIN4 GREB1L SENP3 PSMC1 ANO9 TUBB4A ACAP2 ATP5MC2 PGAP3 MYBBP1A ERN2 BMS1 SPIRE2 SERPINB9 AMZ1

Column: 41419_2022_5349_MOESM5_ESM.xlsx-S5-Supplementary_Table_S5_Differential_Gene_in_Expression_in_DOX-treated_ZR75-1-sh_p53_vs_DOX-treated_ZR75-1-shNT
Caption: 124/7930 were differentially expressed between DOX-treated shΔ40p53 and shNT cells (Fig. 7C, Supplementary Table **S5**)  Supplementary Table S5
Genes (95): ZNF16 KANK3 LPIN1 TSPAN4 ESPL1 ZNF41 IRF6 UGT3A2 CALML3 PAPOLA PXDN UBAC1 LIFR GAREM1 RPS28 ZMYND8 CALML5 PPM1L PPM1K TMEM222 SHARPIN CNOT12 CARHSP1 SERPINB9 NUDCD3 RETREG1 CCL28 STKLD1 SNX20 MRPL55 DCAF11 CCAR2 VPS26B FOXRED1 TOX4 PDXK CNKSR1 GREB1L NPR3 CASP8AP2 AQP3 TLR6 DIP2A NEDD9 WWOX B3GALNT1 RAB31 DDX17 PFDN5 OXCT1 LONP2 PIWIL4 PCYOX1L LRG1 UQCRC1 DMAC2 CTU2 BASP1 NNT MOB3B SPCS2 PGCKA1 ELOVL2 HNRNPUL1 PICK1 C1QTNF6 QSOX1 DICER1 BAIAP3 MYBBP1A FGFR3 SLC10A3 SLC1A2 PRPSAP1 RUNX1T1 RBM24 COPG1 ABCC11 EIF5A FIZ1 MISP NBR1 MYORG KRTAP4-3 BCAP29 NDUFA7 TUBB4A UBE2QL1 SSTR1 GFRA1 ABCC12 DPEP3 NTHL1 HNRNPL NACC1

Column: 41419_2022_5349_MOESM3_ESM.xlsx-S3-Supplementary_Table_S3_Differential_Gene_in_Expression_in_DOX-treated_MCF-7-sh_40p53_vs_DOX-treated_MCF-7-shNT
Caption: 236/7390 were differentially expressed between DOX-treated shΔ40p53 and shNT cells (Fig. 7B, Supplementary Table **S3**)  Supplementary Table S3
Genes (174): KLK10 TRIM5 ZNF444 ATP5MC2 INHBE IP6K3 HNRNPU CDAN1 PAFAH1B1 PLEKHA6 FOXL1 RPL9 BCAP29 IFITM1 NDC80 CAPNS1 SENP3 USP47 HEATR6 SLC6A9 SRCAP ZNF227 C5orf34 TLL2 DNASE1 RPLP2 VPS13D TMEM184A MLST8 VPS33A PHLDB1 ALOXE3 TTBK2 MAP4K3 PSMD2 POGZ THRA ANHX ATMIN ATP2A3 CD99 MYO9B EMP1 SPIRE2 ZNF821 AKAP12 ZNF524 POLR2L SNRNP70 VPS33B ESPL1 PRM2 NTHL1 NCAPG ANK1 ANPEP KTN1 CRACD UQCR11 TPM2 DCTPP1 GREB1L LHFPL6 HIP1R WAS RBM4 PRSS53 PPP1CC BOD1L1 LYPD4 IZUMO2 GEMIN8 FLNB TPR FBRSL1 ZNF587B PSMA1 FAR1 RIBC1 ARRDC1 ATP5F1B PTPN6 ZNG1B GET4 CPLX2 SLC1A1 ZNF681 PLTP PGAP3 TREX1 UHRF1 PICK1 LPAR5 SLC35D2 LACRT ACOT9 RPL36 DST HSD17B10 TGFA TRIP6 SERPINA5 SEC24C MRPL4 PRSS27 MYH11 ZNF16 TMEM256 PDXK MELK OTUD7B PCYT1B RELL1 ZNF41 RPS6KB1 ACKR5 SLC37A3 H3C8 SELENOO FSTL3 ERN2 HDDC3 PRC1 ZSCAN25 BICDL2 GSTM2 GBP5 CDT1 SUN1 RAB3IL1 AP3S2 ICAM5 ATP1B3 STXBP5L ASIC2 POMT2 MAFK FBLN7 HTR3C ZBTB39 CHAC1 HINT2 THOC6 DDB1 C19orf73 RRM1 ALDH16A1 SLC35E4 UPB1 RP1L1 PSMB4 HSDL1 LDB1 ZNF586 C5AR2 NDUFA9 STC2 PTPN14 MAPK8IP3 TPGS1 GNAI2 SEC24A SPICE1 AATF RBM5 ADAMTS2 RGSL1 SLC5A1 HEXB DNAJC10 SCGB1D4 NEURL1 CCP110 BBS12
